Gene lists read by software from the paper's tables and supplementary files (Rummagene). Names were converted to human gene symbols, whatever the organism studied; row order is not kept.

Genes (5): GAPDH, HMOX1, IL6, NFKB1, TLR4
Column: foods-15-00043.nxml-Table_1-Gene_Name

Paper: PMC12786155
